Paper: PMC5697359
Source: Rummagene, which extracts columns of genes from supplementary tables. Genes are given as human symbols even where the study used another organism, and not in the table's order.

Column: sdata2017170-s3.docx-0-Gene_names
Caption: Supplementary Table S1
Genes (136): FANCA, CFLAR, FEN1, CDKN1B, BTG2, FTH1, ABCB1, DNAJC3, FAS, GRB2, RPLP0, HSPA5, RAD51, OAS1, ZFP36, MCL1, TRPM3, PIDD1, HRK, FANCG, ERCC1, BIK, CDK1, MLH1, RIPK1, BOK, EGR1, BLM, BNIP3, XRCC3, HERPUD1, TNFRSF10B, ATF2, PVR, BIRC2, XPA, SQSTM1, CCNB1, CCNG1, TNFRSF10D, ATG12, TNFRSF10A, HGF, IER3, FOSL1, MSH2, TERT, ATG7, GSTP1, DDB2, SOD2, SFN, PPP1R15A, ATF4, TRAF2, FANCD2, BCL2, BRCA1, IGFBP3, EDEM1, EDEM2, TNFRSF10C, RB1, BCL2L14, ZMAT3, ACTB, NLRP2, APAF1, CCNA2, JUND, MYC, P2RY13, SESN1, MDM2, PLA2G6, CDKN1A, MDM4, BID, SHISA5, BAK1, ATG5, FASLG, TBP, BCL2A1, KLF6, BECN1, EGFR, PGK1, PHLDA1, PARP1, HSP90AA1, MAPK8, POLR2B, NQO1, CDC25C, TP53, TP53AIP1, TP53I3, FOS, SENP2, XBP1, ATF3, CCNK, MET, NOS2, EPHB1, FANCM, TRAF1, XRCC1, PRDX1, ALOX12, HIF1A, RRM2B, BCL2L1, TP73, ETS1, ATF6, PMAIP1, ATM, MAFF, XIAP, CHEK1, BCL2L11, SUMO1, SOD1, PCNA, HMOX1, BCL2L13, TP53INP1, SIRT1, XPC, ATR, TXN, JUN, RPA1, AIFM2
